Gene lists read by software from the paper's tables and supplementary files (Rummagene). Names were converted to human gene symbols, whatever the organism studied; row order is not kept.

Genes (32): A2M, ALDH1B1, ANKRD29, ANXA5, CAPN6, CD34, COL15A1, COL3A1, COL4A1, COL4A2, COX4I1, DECR1, EDNRB, ETS1, FXYD1, IGFBP7, LAMA4, LAMB1, LDAF1, LXN, MXRA5, MYO1B, NFIX, NID1, PXDN, RHOJ, RYR3, SMOC2, SMTNL1, SPARC, THBS4, UTRN
Column: 12864_2020_Article_6686.nxml--A_Gene
Caption: than in the CON group (893 vs. 441, respectively, F-test q-value < 0.05). Table **2**  Top 20 significant genes in the CON and PRO group sorted on level of significance (F-test q-value< 0.0001) in the CON (A) and PRO (B) group. Q-values for CON and PRO group as well as the interaction effect of endurance exercise training with protein supplementation are adjusted IMBT p-values. FC is the signed fold change. CON is the change in the control group. PRO is the change in the protein group. Inter is the interaction effect between protein supplementation and endurance trainingLAMA4COL4A1A2MMYO1BCD34NFIXTHBS4COL4A2RYR3FXYD1COX4I1TMEM159SMTNL1LAMB1ALDH1B1RHOJSMOC2LXNANKRD29DECR1(B). GeneNID1SPARCCOL15A1UTRNEDNRBPXDNETS1MXRA5COL3A1IGFBP7ANXA5CAPN6

Paper: PMC7285456
